Paper: PMC2561043
Gene lists read by software from the paper's tables and supplementary files (Rummagene). Names were converted to human gene symbols, whatever the organism studied; row order is not kept.

Column: 1471-2199-9-79.nxml--Gene
Caption: in gene expression studies involving muscular tissue from bovine individuals are listed in Table **2**  Expression stability values of the candidate housekeeping genes calculated by the geNorm, Normfinder and Bestkeeper algorithms (ranking in parentheses)EEF1A2SF3A1HMBSACTBCASC3UBCB2MRPII18SGAPDH
Genes (8): UBC HMBS EEF1A2 B2M ACTB CASC3 GAPDH SF3A1
